Gene lists read by software from the paper's tables and supplementary files (Rummagene). Names were converted to human gene symbols, whatever the organism studied; row order is not kept.

Genes (13): C12orf57, PLAC8, C3, C9, C5, TBL1XR1, SUPT20H, C2, C7, C4A, BBS9, NUCLEOLIN, C6
Column: 12879_2024_Article_9857.nxml-Table_2-Item

Paper: PMC11395214
